Paper: PMC11335275 (part 1 of 2)
Gene lists read by software from the paper's tables and supplementary files (Rummagene). Names were converted to human gene symbols, whatever the organism studied; row order is not kept.

Column: 18_2024_5322_MOESM9_ESM.xlsx-Feuil1-Unnamed_2
Genes (209): APOE, SLC15A3, PCOLCE2, TSPO, AKR1A1, VSIG4, GRINA, FN1, NCEH1, MME, CD53, PPT1, PILRA, SLC7A7, HLA-DRA, NANS, C1QA, ZNF706, IFI6, SEPTIN11, REX1BD, CORO1C, HDDC2, CCDC88A, GLUL, MARCO, HTATIP2, LY86, MS4A4A, CTSD, CTSL, HLA-DQB1, LSM6, TALDO1, GPD1, UBE2L6, ALOX5AP, VAMP8, NDUFA1, VAT1, GPNMB, IGSF6, MGST3, SLC11A1, GLRX, HNMT, SH3BGRL, C1QC, COPRS, ANXA5, LAMTOR2, HLA-DRB1, CXCL16, RNASET2, S100A11, CYBA, FCER1G, CAPG, SLC31A2, CYP27A1, MCEMP1, PSMA7, JPT1, EFHD2, CTSS, LAIR1, ALDH1A1, PTPN6, AIF1, ACP5, C1orf162, TREM2, ATP6V0B, HLA-DPA1, GRN, FCGR1A, OSCAR, S100A4, MCOLN1, ABCG1, ATOX1, RND3, ALOX5, VDAC1, CSTA, HLA-DMB, LRPAP1, TFRC, BCAP31, BST2, MDH1, PSME2, MS4A7, BBLN, SLC31A1, LGALS9, SPI1, TRPV2, CD81, RRAGD, RETN, GLIPR2, RGCC, TFPT, TYROBP, CCL18, GM2A, PSAP, FDX1, CD74, LY96, INHBA, SPN, GPX4, CTSZ, LGALS1, HPGD, NCF2, PLIN2, FBP1, EIF4EBP1, BCL2A1, HLA-DPB1, CTSB, FAM89A, VASP, APOC1, BHLHE41, CRIP1, DOK2, SPATS2L, GSTO1, GCHFR, ALAS1, PYCARD, FUOM, HLA-DMA, COTL1, DAB2, PPARG, GSN, TMEM38B, REEP5, MNDA, HEXB, LTA4H, SNX2, LIPA, SNX10, BSG, C1QB, LAPTM5, ARHGAP18, ATP5MC3, VIM, PSMA6, CHCHD10, SERPING1, PLBD1, FGR, FAM162A, TSLIG1, LGALS3, ADTRP, MSR1, SOAT1, ATP6V1F, NDUFB5, NICOL1, ARPC3, RBP4, CD52, SERPINA1, AKR1B1, RMDN3, CD164, CD163, CSTB, CES1, UBB, VEGFB, IFI30, LYZ, LY6E, ELOB, MRC1, RNF130, PRDX1, NOP10, JAML, ATP6AP1, TREM1, APIP, LST1, FABP4, AGRP, SCCPDH, HLA-DQA1, BLOC1S2, PHLDA3, FHL1, CST3, PGD, SCPEP1, TIMP2, CTSC, LAMP2, AKR1C3, S100A9

Column: 18_2024_5322_MOESM9_ESM.xlsx-Feuil1-Unnamed_4
Genes (68): CTSB, ARL4A, PMP22, GSTO1, ANPEP, PLIN2, ACP5, TYROBP, FCGRT, PDK4, SNX10, KLF4, HLA-DRB1, ARL6IP1, C1QC, GLIPR2, C1orf162, TREM1, CCDC88A, CCL20, VIM, LYZ, YWHAH, HLA-DQA1, ANXA1, LGALS1, CXCL5, ADAM17, UPP1, IFI30, MRC1, LMNA, APOC1, CXCL3, APOE, PLAUR, RAB13, HLA-DPB1, CRIP1, CD86, THBS1, LAPTM5, SLC11A1, PHLDA1, LPL, GRN, MS4A4A, EREG, MACROH2A1, C5AR1, ABL2, MARCO, CTSL, ALOX5AP, RGCC, C1QB, CTSD, FCER1G, VSIG4, CTSS, FABP4, MS4A7, OLR1, RASGEF1B, CXCL16, RETN, C1QA, IL1B

Column: 18_2024_5322_MOESM9_ESM.xlsx-Feuil1-Unnamed_6
Genes (20): C1QA, C1QB, HLA-DQA1, APOC1, FN1, ALOX5AP, MS4A7, IFI30, MSR1, OLR1, CTSD, APOE, CD52, MARCO, RND3, LYZ, FABP4, CXCL3, GRN, C1QC

Column: 18_2024_5322_MOESM9_ESM.xlsx-Feuil1-Unnamed_8
Genes (14): IGFBP7, FABP4, CALCRL, TIMP3, LYZ, C1QB, SPARCL1, MGP, C1QA, MARCO, TCF4, APOC1, MSR1, CLDN5

Column: 18_2024_5322_MOESM9_ESM.xlsx-Feuil1-Unnamed_10
Genes (437): SLC12A4, CCDC6, TNFAIP1, EGLN2, LAMB2, RAB25, CTNNBIP1, SMARCA1, FAM107B, PAWR, NR2F6, FILIP1, PPP2CB, UNC13D, AHNAK, VCL, MAP2, FBLN5, TMEM245, CD2AP, ITGB6, CAVIN2, MEGF9, TSPAN15, PDZK1IP1, ALDH3A2, SPTBN1, DENND3, NBEAL2, LLGL2, ITPRID2, GLS, LMO7, PARP14, CAPNS1, NEDD4L, SYNPO, SCEL, PHACTR2, SCNN1A, AGR3, CAPN2, PAPSS2, TNS1, FAM177A1, ERBB3, CCN1, TACC2, CTTN, ARHGAP5, CDKN2B, FARP1, PARVA, CXADR, TMEM41B, IRX2, DYNC1H1, NDNF, NCOA7, PLLP, TSPAN12, WFS1, CTNND1, VEPH1, ANO6, GALNT5, MSLN, LAMC2, CRB3, NEDD9, PPL, PLXNA1, PROS1, EPB41L5, DAG1, PPA1, TMEM63B, WFDC2, INF2, FXYD3, SLC34A2, GNG12, SERINC1, SH2D4A, PLEKHA1, TP53I3, CTSE, P4HA2, COL8A1, IL32, RBP1, SPRING1, TBC1D2, NPNT, CD24, CCND1, GCNT2, CUX1, ATXN2, TES, EXPH5, PTTG1IP, MYO1D, EVA1A, TNNC1, SFTA2, LSR, RNASE1, TMC5, VSIG2, SBDS, IFT57, KRT18, NUPR1, MYH14, PPP4R1, MYRF, SULT2B1, RBMS3, PRRG4, SPRYD7, PLAAT4, OTULINL, DSP, CFL2, AMOTL2, BAIAP2, TTLL7, ADGRF5, SELENOP, PLEKHJ1, MAGI3, MYL9, TAGLN2, PATJ, BLVRB, TCEAL9, HSD17B6, ATOH8, SDC1, SHTN1, ERBB2, ANXA2, TSTD1, DMKN, RANBP17, CLDN4, OTUD7B, DDR1, GPRIN2, PPFIBP1, REXO2, EPS8L2, SLC15A2, CD9, AGRN, RASSF7, PAM, DOCK5, GSTP1, FAS, JADE1, CD55, CNN3, CADM1, CTNNA1, CAV1, MYL12B, KIAA0408, EGFR, LAMA3, PERP, LIMD1, MMP28, S100A16, F11R, GALNT18, CALM2, AK1, TRAM1, HSPG2, NKX2-1, F3, ATP2B4, COL4A4, SHANK2, FOLR1, LGALS3BP, PRSS8, ADRB2, SEMA5A, TACC1, CGN, LAMA5, TMEM98, VEGFA, COBL, KLK11, SEMA3B, GPM6A, GAS6, TOR1AIP2, FLNB, FLRT3, ITGA3, CEACAM6, ADIRF, CRIP2, UTRN, PEBP4, BCAM, ID1, CDH1, ZC3H14, ARHGAP29, TIMP3, MGAT4B, EPCAM, SPINT2, TMEM265, ZNF431, KRT7, PLCE1, MYO5B, LRRC1, EHD2, ARAP2, SGCE, MYO9A, ATP11A, SPOCK2, TMEM238, PALM2AKAP2, BEX3, TMEM43, CD47, PLXNB2, SLC39A8, HPCAL1, DHCR24, ITGA2, AFDN, ALDH3B1, ATP1A1, SELENOW, RAB17, ANKRD13A, FADS3, TANC1, PHLDB2, SELENBP1, MAL2, RAB11FIP1, NXN, BTG3, ANOS1, PDLIM2, ARHGAP44, EMP2, OSMR, LIPH, CYSTM1, NAV2, SEPTIN10, CAVIN1, FZD6, ATP13A4, NCKAP1, ROR1, KLF5, CLPTM1L, ITGB1, COL4A3, DSTN, IFITM3, MTARC2, KANK2, CLIC3, TAX1BP3, PRDX5, PLCXD2, DPYSL2, TNFRSF12A, CGNL1, NIBAN2, NHSL1, CLDN7, DST, EFNA1, STK17A, PTPRF, MICAL2, ABCA1, MAGI1, MYO5C, NCKAP5, ID4, FSTL3, TSPAN4, ELF3, MINDY2, UBL3, LAPTM4B, LAMB3, RDX, FNBP1L, FAM174B, ANXA3, HSBP1L1, PMEPA1, C1orf198, DLC1, GAB1, BCL2L1, RBPMS, APLP2, GTF2I, PON2, AGER, TEAD1, ICAM1, SH3RF1, KRT8, ALS2CL, CD151, ENTREP1, SCD5, WTIP, TACSTD2, CLDN18, TMEM125, PRDX1, LPP, NDFIP2, GGTLC1, LIMCH1, MBIP, ID3, SUSD2, MYO6, PDPN, PARD6B, PRKCZ, PMVK, SUN1, ABCA7, GOLGA8A, FMO2, MYO1B, SPINT1, OCLN, SLC1A1, NEBL, LEPROT, MYO1C, EFEMP1, ANXA4, RRAS, IFI27, PKDCC, TMOD3, KRT19, WASL, SESTD1, WWC1, C19orf33, ARHGEF26, EDN1, SHROOM3, PTPN21, RHOF, AQP4, STX3, CKB, CST6, TSPAN13, GKN2, GIPC1, TJP1, COL12A1, PCYOX1, DSG2, LDLR, RTKN2, GPRC5A, SFN, CD59, LMTK2, CARMIL1, PDGFA, CYP4B1, PLS3, ABLIM1, MGLL, RHOBTB3, SLC40A1, EZR, PKP3, ADK, CLIC2, RNF145, LMO3, NDST1, CAV2, PEG10, ALCAM, ANKRD29, FOXA2, PTPN1, SLC25A4, CLTB, JUP, SLC35A3, MPZL2, FERMT2, ABHD2, RASSF8, APP, ANKRD1, POLR2L, HOPX, COL4A2, COL4A1, MUC1, CLIC5, WWC2, TP53BP2, S100A10, TMPRSS2, GJA1, IGFBP7, NCOR2, PXDC1, C1orf116, DAB2IP, DAPK2, SCNN1B

Column: 18_2024_5322_MOESM9_ESM.xlsx-Feuil1-Unnamed_12
Genes (432): NKX2-1, TM7SF2, PEBP4, MYO5C, ADGRV1, RAI14, C3, ESAM, USP54, NPC2, CERS2, RAB3IP, MYO1B, CFL2, STEAP4, PRDX5, SFTPA1, FAM184A, TMEM125, WWC3, IGFBP4, NEBL, EXPH5, PDE4D, TJP1, C4BPA, AGR3, AK1, BEX2, PRKCZ, PPP2CB, SPTSSA, PTPRF, SCGB3A1, SPTBN1, LNX2, EPCAM, CACNA2D2, SH3YL1, CLDN4, UNC13B, GPRC5C, ABCA3, SPINT2, TCIM, NUPR1, AQP3, GOLGA4, EZR, DLC1, PARM1, ALPL, SYNE1, ATP1A1, CLDN3, MICAL2, RUFY3, RNASE1, ETV1, TSPAN3, BCAM, SELENBP1, AASS, SFTPA2, AGPAT2, SCD, PPP1R14C, HOPX, CRTAC1, CDKL2, SDC1, EMP2, ATP11A, CACNB4, MLPH, REV1, MUC1, SCN1A, FOXA1, LAMP3, LLGL2, ELAPOR2, PTK7, WFDC2, VWA1, MVP, COBLL1, EGFR, NCKAP1, FAM20A, MPZL2, CFTR, FGG, BNIP3, LSR, GALNT3, PFKFB2, TMEM54, NIBAN2, STARD10, TC2N, AGR2, SARS1, CSF3R, EFEMP1, CDC50B, ADK, ELF3, PIGA, ARMC9, RGS16, RPS6KA2, PPA1, SFTPC, SFTPB, RNF145, SELENOP, STXBP1, PRSS8, LMO3, SLC22A31, TCEA3, USP13, FDFT1, TMEM163, SMIM22, MAGI3, CTSH, MECOM, MMAB, GDF15, CXCL2, S100A16, F11R, CLIC2, SPAG9, ITGB6, MYH14, HMGCS1, LGALSL, EPS8, ACAT2, CADM1, DHCR24, GPR160, EGR1, DMKN, PAWR, S100A14, CREB3L1, MFSD2A, GSTA4, OCLN, CD59, WWC1, WIF1, POLR2L, GKN2, INSIG1, CRB3, DCXR, PIP5K1B, PON3, MPST, ROS1, MMP28, CEBPD, FASN, NFIC, MYO6, ZNF385B, HHIP, SFTPD, FLRT3, ACACA, IL1R1, CNN3, GUCY1A1, PRKAR1A, PLS3, LURAP1L, RBPMS, DDAH1, ERG28, MACROD2, IRX3, LRATD2, GPRC5A, MGST1, SUSD2, SNX30, MID1IP1, TACSTD2, HSD17B4, FAM177A1, ESRP1, NFIX, VEPH1, C1orf116, PERP, EEF2, EI24, LRP2, IL6ST, ICAM1, DUOXA1, PTPRG, RAP1GAP, SLC39A8, CDH1, SHROOM3, DSTN, ID1, NTN4, TMEM63B, TSPAN13, PPP1R9A, TSC22D1, AHCYL2, RASD1, PLA2G1B, FDPS, AOPEP, DESI2, WSB1, TTC39A, C16orf89, ZFP36L1, NBEAL1, MTUS1, FOXA2, TRAF4, ANK3, SLC34A2, SCNN1A, TNFRSF12A, IFT57, KRT18, AKAP1, SH3RF1, GLS, KRTCAP3, DCBLD2, PEG10, SQLE, KLF5, RASEF, EBP, TMC5, PDZD2, C1orf21, BEX3, TRIB1, NRGN, EHF, CXADR, EVA1A, SFN, CXCL17, SLC12A2, FNIP2, PON2, C1R, CKB, DSG2, KRT8, LRP6, GOLT1A, ATP1B1, RAB17, SLCO4C1, ID4, OSMR, PHLDA2, FADS1, SECISBP2L, CCN1, CPNE3, DBI, GCNT2, EFNA1, PTPN13, HSBP1L1, HLF, ITGA3, KRT7, GAREM1, MALL, PCBD1, HYI, C1GALT1, SLC25A36, PDZK1IP1, PCDH9, PIGR, TMEM265, RASSF7, LAPTM4B, AMD1, SNX25, PARD6B, PNKD, BMP2, PRXL2A, SELENOM, EPDR1, PATJ, SOD3, PTPRK, MBIP, SLC6A14, PID1, SFTA2, TMEM243, ERBB3, AQP4, NPNT, TMEM41B, CLDN18, FILIP1, H1-0, KIDINS220, P3H2, GLIS3, TM4SF1, CGNL1, CTTN, SPIRE1, SLC25A4, RAB27A, SLPI, ASPH, LPCAT1, DRAM1, IRX2, MAOA, LIMCH1, NCOA7, HSD17B6, EBPL, CHI3L1, CLDN7, LGI3, AFDN, LDLR, TOR1AIP2, TXNDC17, JUP, LGMN, HOOK1, TFPI, TMEM87A, ABCC4, TPD52, KRT19, CAPN8, MAP3K13, ADGRF5, MPP7, YAP1, LMO7, NPC1, IRX5, TOP1, MAPK13, NEDD4L, TMPRSS2, ITPR3, C2, SREBF2, PGRMC1, HMGCR, CMTM8, SC5D, MAL2, ATP8A1, F3, NECAB1, EPHX1, GLO1, RAB25, SPRING1, SDR16C5, TFCP2L1, CYB5A, CHI3L2, CCND1, ZDHHC21, ADIRF, TACC2, FOLR1, MYC, TEAD1, MET, ARFGEF3, C11orf96, PRDX2, DHCR7, ST3GAL5, SDC4, NNMT, BTG3, PGC, DUOX1, TTN, RASGRF1, ARHGEF12, PRKCI, VEGFA, BLVRB, SPRY4, RHOBTB2, TMEM97, LRRK2, KCNJ15, NAPSA, TSTD1, CEP70, MAST4, FGGY, ALOX15B, SLC22A3, NFIA, SGMS2, FHDC1, MGLL, ERRFI1, TMEM238, MCCC1, MSMO1, NR2F6, CPM

Column: 18_2024_5322_MOESM9_ESM.xlsx-Feuil1-Unnamed_14
Genes (44): EGR1, SLPI, RNASE1, NEDD4L, SLC34A2, SFTPA2, KRT8, ADGRF5, CXCL2, EPCAM, PIGR, MUC1, KRT19, LAMP3, CYB5A, SFTPD, NAPSA, HOPX, PLA2G1B, CTSH, ELF3, GPRC5A, SDC4, SFTPC, SFTPA1, MGST1, KRT18, SFTPB, PEBP4, C11orf96, RRAD, SFTA2, S100A14, SLC39A8, AGR3, PEG10, WFDC2, LRRK2, TACSTD2, TCIM, SPTSSA, CXCL17, LDLR, CLDN4

Column: 18_2024_5322_MOESM9_ESM.xlsx-Feuil1-Unnamed_16
Genes (17): SLC34A2, SFTPA2, SFTPD, SLPI, SFTPB, SFTPC, PIGR, SFTPA1, CXCL17, NAPSA, RNASE1, MALL, S100A14, ELF3, SFTA2, MUC1, GPRC5A

Column: 18_2024_5322_MOESM9_ESM.xlsx-Feuil1-Unnamed_18
Genes (40): BLNK, MS4A1, FCMR, POU2F2, BCL11A, MZB1, FCRL5, P2RX5, RCSD1, MEF2C, CD79B, REL, GNG7, BANK1, ADAM28, CCR7, LY9, POU2AF1, BLK, AFF3, TP53INP1, CD37, TXNDC5, CD27, HERPUD1, RHOH, CD79A, JCHAIN, LTB, CD22, DAPP1, TNFRSF13B, RALGPS2, BIRC3, TNFRSF13C, CXCR5, RUBCNL, PAX5, NCOA3, EZR

Column: 18_2024_5322_MOESM9_ESM.xlsx-Feuil1-Unnamed_20
Genes (110): CLEC2D, LTB, IL7R, ITK, BICDL1, LEF1, GIMAP7, GPR171, CYTIP, RESF1, BIRC3, SPOCK2, PTPRC, SYNE2, NCOR2, FKBP11, ZNF831, STAT4, ZFP36L2, IKZF3, GPR183, RGS1, CD3D, CCR7, RORA, TCF7, SFXN1, PTGER4, TSC22D3, RSRP1, PIK3IP1, ODF2L, CDC14A, NOP53, TNFRSF25, IL32, RCAN3, CXCR4, RHOH, ICOS, BCL11B, ACAP1, LCK, CDKN1B, PRDM1, MGAT4A, CD3E, CD48, BCL2, IKZF1, ZC3HAV1, MAL, PPP2R5C, ARHGAP15, P2RY10, CRYBG1, FYN, ETS1, CCR6, SOCS1, LEPROTL1, CORO1A, CNOT6L, OXNAD1, CD69, BTG1, SAMSN1, STK4, TSPYL2, PARP8, RASGRP1, CTLA4, CD28, CREM, ANKRD12, RSBN1, SRSF7, STK17B, TENT5C, TRAT1, PDCD4, CCND2, PIK3R1, CDC42SE2, SMCHD1, BATF, SARAF, CD3G, CD2, CD96, CD6, PBXIP1, DDIT4, RNF125, AP3M2, EMB, MAF, FYB1, EEF1D, TNFAIP3, RNF19A, SMAP2, TTC39C, DUSP4, ARID5B, CAMK4, CASP8, EEF1B2, PDE4B, NCK2

Column: 18_2024_5322_MOESM9_ESM.xlsx-Feuil1-Unnamed_22
Genes (132): XCL2, RNF125, CREM, LAG3, GZMH, CCL5, PRDM1, STK4, LBH, CD69, STAT4, CD8B, KLRK1, ATM, FYN, KLRD1, SMCHD1, GZMB, EMB, GPR65, SAMD3, GNG2, NCOR2, BTG1, ARL4C, CDC42SE2, PYHIN1, ISG20, NKG7, SYTL3, LIMD2, SOCS1, SYNE2, MATK, CASP8, PDCD4, CORO1A, IL2RG, MYBL1, CD7, CD2, OFD1, PIK3R1, TSPYL2, AKNA, SMAP2, IL2RB, CMC1, TENT5C, CST7, RNF19A, GIMAP4, HCST, SRSF7, GIMAP7, CD6, ID2, GZMA, DUSP2, KLRB1, DDIT4, SKAP1, FKBP11, CD247, IL32, SPOCK2, TAGAP, GPR171, IKZF1, BCL11B, CD8A, SYTL2, RESF1, CTSW, CD3G, CD96, PAXX, ZFP36L2, CYTIP, RIPOR2, CNOT6L, LYAR, SLC38A1, OXNAD1, CD3D, CEMIP2, SH2D1A, PTPN22, PTPRC, ETS1, KLRG1, CXCR4, LCK, CLEC2D, RUNX3, CRYBG1, CLEC2B, RASGRP1, SH2D2A, WIPF1, RORA, RHOH, RGS1, APOBEC3G, TUBA4A, PRF1, XCL1, TSC22D3, CD48, CBLB, ICAM3, IL7R, PARP8, PPP2R5C, GNLY, FNBP1, STK17A, GZMM, ITGA4, MBP, CCL4, C12orf75, PRKCH, TERF2IP, ITK, ACAP1, CD3E, PIK3IP1, GZMK, IKZF3, IFNG, RSRP1

Column: 18_2024_5322_MOESM9_ESM.xlsx-Feuil1-Unnamed_24
Genes (71): CD247, LBH, ITGA4, PLAAT4, PRF1, PPP2R5C, RNF166, CREM, GZMM, PIK3R1, VAMP2, TNFRSF1B, BTG1, CLEC2D, RASGRP1, KLRD1, FYN, MBP, ADGRG1, KLF2, CTSW, RUNX3, CCL4, FGFBP2, CDC42SE2, GZMB, KLF13, IL2RG, PYHIN1, SYTL3, IKZF1, HCST, GNLY, PTPRC, SPON2, LYAR, IFITM2, CD7, CXCR4, ISG20, CST7, DDIT4, WIPF1, GZMA, ETS1, PARP8, CD69, CNOT6L, MYBL1, KLRF1, GZMH, ZFP36L2, GIMAP7, GBP5, STK4, AKNA, SKAP1, CD48, ARL4C, SEPTIN7, PLAC8, PIK3IP1, SH2D2A, NKG7, SMCHD1, CCL5, CMC1, BIN2, GNG2, ABHD17A, ATM

Column: 18_2024_5322_MOESM9_ESM.xlsx-Feuil1-Unnamed_26
Genes (587): CFAP206, ZC2HC1A, COL21A1, SYNE1, PFN2, LIAT1, ENAH, HSPA12A, DNALI1, SLC44A4, CHST9, CCDC170, MAP1A, TMEM59, RPGR, ENKUR, LRRC49, PPOX, CPLANE1, OMG, TUBA4B, TPPP3, DPY19L2, H2AJ, LCA5, CFAP77, INTU, UBXN10, PPP1R42, DNAI3, AGBL4, FBXL13, SELENOW, HSPBP1, LCA5L, MORN3, CFAP74, ALDH3A1, C10orf95, SLC22A23, DZIP1L, IFT81, SCGB2A1, CKB, DPY30, TNFRSF19, FBXW9, SPEF2, RAB36, DRC11, DNAJC10, ATP2A2, FAM161A, CAPS2, TUSC3, CIMAP3, ANXA4, LRBA, HSPA4L, MDH1B, TRIM29, MUC4, SRGAP3, PSD3, MAP3K19, DRC10, ANKRD65, GTF2I, FBXO15, TTLL9, CCDC187, CFAP73, DENND6B, IFT80, CSTPP1, MUC15, SMIM22, IFT46, DAW1, GET1, CFAP299, ZNF487, FBXO36, VSTM2L, HAGHL, RSPH14, CAST, IFT172, WDR19, DZIP3, CCDC34, MSI2, CCP110, CFAP43, FABP6, NUDC, HHLA2, CLDN16, LRRC34, SAXO2, ZSCAN18, ABHD2, PIERCE1, CLMN, WLS, CALM2, ENKD1, DNAI2, IGF2BP2, ARFGEF3, CFH, EFCAB10, SPATA4, PTPRF, FAM216B, PTPRN2, WDR38, RFX3, CCNO, DMD, IFTAP, FHAD1, IFT88, ACYP1, CIBAR2, ALMS1, C1orf87, DZANK1, PAIP2B, CST6, IGFBP7, CLDN1, CCDC146, DRC4, C6orf132, TMC4, TMEM190, CLDN4, TCTN1, WDR90, SYT8, PERP, PKIG, LRRC4, RSPH4A, SPATA33, CYSTM1, CC2D2A, DPCD, UFC1, CCL15, CEP290, DDR1, TCTN2, EFHC1, GPR162, KIF3A, ATP5IF1, IFT74, CABCOCO1, RHPN2, MORN5, CFAP300, SMIM5, MAPK15, STOX1, KIF9, TMEM67, MAP1B, MORF4L2, CFAP100, AK9, MYEF2, VWA3A, BBS5, ODAD1, SOX2, SPAG1, CHCHD6, METTL27, C12orf75, CFAP221, SEPTIN5, WDR35, ARHGAP42, CFAP54, RPA3, TSTD1, EZR, CCDC39, JPT2, MAPK10, SRI, CERKL, KIF27, COQ4, LZTFL1, C20orf96, CATIP, TSNAXIP1, KIF19, RPGRIP1L, CD59, ABCA13, IFT27, VWA3B, DNAH10, TMEM232, PCM1, STMND1, IFT57, CENPM, CLIC6, ECT2L, FAM229B, DCDC1, METRN, DALRD3, CRLF1, ANKRD26, MNS1, FXYD3, ECRG4, GSTA1, CFAP65, SPATA18, TTC29, TEX9, EPB41L4B, FOXA1, NSUN7, PTPRT, BBOF1, WFDC2, LRWD1, CFAP57, MARCHF10, PLPPR3, SPATA17, PLPP2, CFAP69, SAXO4, CDHR4, CCNA1, CCDC74B, TSPAN6, FAIM, RIBC1, DYNC2H1, DYNC2LI1, DNAJB13, IGFBP2, CD164L2, LRRC23, PALMD, FAM174A, SUN1, CATSPERD, CLDN3, FSTL1, IFT43, NPHP1, BICDL2, C10orf67, SPA17, CCDC40, EPCAM, DLEC1, NR2F1, CEP126, COPRS, RABL2B, RUVBL1, CDHR3, CFAP47, TMT1A, DNAAF3, LRG1, GRIN3B, DMKN, RRAD, IFT38, CRIP2, DYNLL1, LRTOMT, MOK, WDR54, INHBB, CFAP46, CFAP276, MPC2, C1orf141, COBL, PZP, CFAP144, CFAP70, EFCAB6, IFT25, DNAH2, RUVBL2, PGM2L1, MAP6, UBXN11, CCDC74A, WDR93, DNAH12, ANKRD42, TTLL7, MS4A8, TSPAN19, RSPH9, PPIL6, CCDC78, CIMIP5, HSD11B1L, KCNRG, ENPP5, CTXN1, LRRC10B, PRKAR1A, IFT22, SORBS2, CFAP107, KRT8, MAK, LMLN, CIB1, CLDN8, ARMC3, SPACA9, ALDH1A1, SLITRK6, SPINT2, DRC1, EHF, TUBB4B, B9D1, PIP, DYDC2, DGKH, RFX2, ST6GALNAC1, IL20RA, DZIP1, RHPN1, C11orf97, PCSK1N, DNAAF1, CYP4B1, HYDIN, TIPE1, ZMYND10, CFAP157, SPAG8, DNAI1, DCDC2B, YWHAE, TEKT2, CIMIP2B, CYB561, SPATA6, CDKL1, DNPH1, HSBP1, CETN2, PLEKHB1, RP1, PIERCE2, CFAP96, DSP, CDS1, NEK10, NME7, SSBP4, CFAP58, PRSS12, DNAAF6, FAM81B, SIX4, DRC3, SPAG17, VCF2, DTHD1, CIMIP1, PIH1D2, LMO7, NFIA, BCO2, CFAP210, DNAI4, DYNC2I2, PACRG, DRC8, CFAP126, IK, SPAG6, CFAP52, TMEM231, MLF1, ODAD2, TJP3, GON7, MARCKS, CRACDL, AGR3, NGRN, TSPAN3, TMEM107, CFAP53, TOGARAM2, LRRC73, IFT54, FRMPD2, TTC21A, EFCAB12, DNAH6, POLR2I, BICC1, DCDC2, SPMIP6, CIMIP6, STOML3, CFAP95, CFAP90, C7orf57, RIIAD1, HMGN3, IQUB, DNAI7, CFAP251, CFAP36, BBS4, TP53INP1, ODF2L, EFHC2, STRBP, SHROOM3, DNAAF11, AK7, ZDHHC1, LRRC46, CCDC157, RGS22, DRC2, EFHB, TOGARAM1, FUZ, SNTN, FAM227A, DSTN, FGF14, UBAC1, AKAP6, CP, ZBBX, PPP1R14C, LEKR1, SPAG16, C6, LRRIQ1, IGFBP5, SPATA6L, PRDX5, CCDC30, C21orf58, ANKRD66, DOC2A, KLHDC9, CYP4X1, CCDC181, DNAL1, GOLM1, P4HTM, ADGB, SIX1, WEE1, NME5, MAP9, CCDC17, NME9, AKAP14, C22orf15, ICA1L, ANKRD45, CFAP45, NAT14, HOATZ, LAMC2, TACSTD2, CAPS, FANK1, PSENEN, MORN2, STK33, DYNLT2B, KCNN3, ODAD4, ELF3, IFT56, TMC5, ANKUB1, CCDC191, KIF6, RABL2A, CFAP44, RIBC2, PRR29, RSPH3, DNAH9, ARHGAP39, LRRC43, CFAP119, TEKT1, PRR15, TTLL10, NUCB2, DNAH11, KATNIP, SLFN13, TRIM2, IQCK, ERGIC3, DYNLT5, CEP83, ANXA2, DNAH5, DRC12, NEK5, TSPAN1, RBKS, DYNLT1, TMEM45B, LRRC71, ROPN1L, BSCL2, ERICH3, MAPRE3, CLXN, SMPD2, MINDY4, OSBPL6, CD24, GSTP1, CELSR1, CCDC33, ENDOG, ARL3, DRC9, PGAP1, CAPSL, KIF21A, BAIAP3, DYNLRB2, LRP11, FOXJ1, SMIM41, DNAH3, DYNLT4, ABI2, CFAP184, ALDH3B1, RSPH1, NEK11, TSGA10, AKR1C1, CIMAP1B, DYNC2I1, AGR2, SPEF1, DNAH7, AKAP9, C11orf16, MORN1, CFAP298, ARMC2, LDLRAD1, WDR49, PDLIM4, MPDZ, C6orf118, OSCP1, PLEKHS1, IRF6, CFAP263, APOD, CSPP1, CFAP91
